Gene lists read by software from the paper's tables and supplementary files (Rummagene). Names were converted to human gene symbols, whatever the organism studied; row order is not kept.

Genes (1304): SYTL2, SRSF12, EIF4B, EDA2R, ZDHHC11, ITLN1, KBTBD11, GJC3, SCUBE1, SASH1, KCNMA1, IL36RN, TSPAN9, SLC36A2, BCL7A, NYNRIN, MELK, TEAD1, DGKG, ROBO3, PSD2, FABP9, SLC44A4, SWT1, SCN9A, DNAJB13, HES1, FADS2, ZNF711, JAML, F11, FZD3, SLFN12L, PTGFRN, STX1B, SEMA5A, HSPA1B, HEATR4, NKG7, MBOAT7, STAT1, H1-5, DOCK9, ARHGEF35, DGKA, SULT1C3, HIC1, IFI27, HAVCR1, EME1, TRMT9B, LVRN, MYO5B, CASR, SCN10A, STON2, IL1A, ABTB2, APBB1IP, NOTCH4, KCNS3, SLC41A3, TRPV5, PARD3B, MDC1, CYP19A1, VRK1, RAVER2, CCSER1, TRAPPC6A, HNRNPLL, MX2, HNRNPA1, TESC, CEP55, KALRN, MDK, CELSR2, NEK2, NAP1L1, HSPA4L, GDF9, ARL16, GPRASP3, ENPP3, GCNT3, USP18, ADAT2, IFRD1, PPM1K, ISG20, NEK5, PMFBP1, AFMID, TKTL1, RPS8, HOXB6, ZNF280B, LIN9, ASB15, COTL1, EHBP1, IRF4, H2AC25, HMGN3, MYLIP, CCDC167, LILRB5, CHRNA2, MTBP, CXCL17, TMOD2, CDCA5, SGO2, ARC, CFB, SACK1D, DHFR, DNASE1L3, TGFBI, MID2, VCAN, VEPH1, VNN2, SHISA2, RNF213, TFAP2E, GREM1, KIF14, SV2A, CFD, GIPC3, CREB5, NR1D1, MS4A14, OR6K6, CCNQ, MBOAT1, GBP1, LYPD1, SLX4, COL4A6, SRRM2, NEURL3, SLC10A1, CACNB1, ADORA1, SCRIB, SHISA9, CHN1, FCGR2B, GINS4, REPS2, KRT18, SESN2, ANKRD24, CCN4, H3C3, OR6K3, CD44, CLEC1A, MYO1B, GIPC2, RNF144A, GDF15, MMP9, EXT1, ACOT7, CKAP2L, FOSB, CDA, TMEM154, EPGN, SEMA3A, H3C8, CFHR1, FANCD2, CCNB1, H1-0, OTUD1, ABCG2, RARG, PLK4, RAB6B, MX1, EPSTI1, SLC39A14, CCNE2, IL6, UPP1, ACOT11, VANGL1, VAT1L, SLC25A47, IQCN, TNC, TNK2, RNF128, FPR1, DDX60, KIF11, NPM2, SLC6A20, SLFN13, APOBEC2, RNF122, ZFYVE9, SPNS1, TGFB3, TNFRSF9, SPACA3, MAGI3, IFIT2, CIT, MFAP3L, NOP53, KCNE3, DENND1C, NCR3LG1, ABAT, LTA4H, GPC1, WDR17, SHISA5, TRIM22, OLR1, IL16, SIPA1L1, TSPOAP1, CALB1, PKP2, BAG3, H1-4, KRT79, ACO1, TREM1, PDE3B, INSYN2A, DNAH2, FCGR3B, ZNF496, TMTC1, PZP, DYNC1I1, MUC20, PDK4, ULBP1, MANSC4, TMEM45A, SP110, DNAAF10, GPR156, POGLUT1, HIP1R, CDC25A, SLC24A2, SDSL, ZBP1, GJA5, TPPP3, ADAM30, AKR7L, MCM7, ANKRD33B, TNFSF9, IGSF6, APOBEC3A, BIRC5, ADRB2, LAPTM4B, TSHR, YAP1, SYNM, SCUBE3, CSF1R, H2BC13, MAP1A, GGT6, CCDC116, PTPRG, GREB1, CACNB3, ANPEP, ATP10A, PRRG1, ADA2, SPON2, SPHK1, E2F2, RPUSD4, ZDBF2, CCL8, APOD, KLHL5, NANOS1, TULP2, GPR68, EVI2A, SOSTDC1, USP13, AK5, SAMSN1, SLC6A8, TROAP, EIF3L, CA2, RNASE6, PRDM7, CAVIN4, SNCAIP, NXF3, HMMR, S100A8, GPA33, IRAK2, PIMREG, LRRC28, ZSCAN31, HK3, C1QB, HUNK, NUDT8, COL11A2, CDCA2, TRIAP1, MBD6, PRKG1, IL27RA, ARHGAP24, MACF1, SOCS3, P2RY13, PLCL1, TLN2, EEF2, LAYN, ABCA3, TSPAN13, THNSL2, PLA2G6, MS4A6E, SSBP2, OSBPL10, TTPAL, XAF1, GSTA4, LOXL4, HSH2D, WNT16, CDC42EP3, PPL, AKT3, BST2, CD28, RAG1, GBP4, MT1A, USP44, CYFIP2, ALCAM, MPDZ, LMOD2, CIC, VIT, KIAA1210, PRKD2, LTBP2, RPL7A, PKDREJ, SLC27A2, FFAR4, STAB1, MSI2, KCNA3, DEPDC1B, KCTD15, BANK1, COL5A3, ANKDD1A, ZNF165, RHPN1, KCNIP2, SLC3A1, FSCN1, SARDH, NDC80, PLEKHG2, RRAD, IFI44L, CHERP, LOXL3, CABLES1, ZNF843, SH2D4B, RAD51AP1, P2RY12, CD163L1, SLC1A2, CSF3R, TTC39A, IL21R, GABRA4, SOX4, ITGB7, H2AC11, RFC3, TCF19, MFAP5, ASGR1, CKS1B, AKAP6, HELZ2, ZFPM1, NLN, GP6, ARHGAP33, SIRPB2, PRR5L, CENPW, ANKRD13B, ORM1, EID3, GRIP1, C2CD3, OAS2, MGLL, PGGHG, ASB2, RARRES1, GPD1, LRCH2, LPCAT2, VNN1, HAP1, MDM2, IPCEF1, SV2C, FYCO1, SLC41A1, TMEM71, CDH13, KLC2, ARHGAP11A, ABCA5, COL16A1, CDC25C, MPZL2, SLC7A13, CDC6, RPS13, CXCL11, PDGFRL, USP31, CTSK, AURKB, GBP5, DPYSL2, H4C5, CES1, SSBP3, CXCR2, KLHL29, ALK, H2AJ, PPM1E, ACSM3, DLG5, FLNC, GDA, TRIM55, LILRB1, RORA, TOP1MT, RPS23, ANOS1, OSMR, GIMAP8, KIAA1671, LRP6, TRIP13, PHACTR1, ALDH5A1, PELI2, ERVFRD-1, KIF4A, LIMCH1, EPB41L3, DOC2A, IKZF2, CLSPN, HEXIM2, AMER1, ZFP57, CYTL1, NIPAL2, HMGB2, PIM1, ITGA9, CAVIN3, SPARCL1, MGAT3, TAMALIN, NUP210L, CASQ1, SORBS1, TMTC2, AKAP5, PIP4P2, JPH4, CD163, LAMB3, PRKCE, CYP4A22, PHLDA1, PDE7B, PTPN13, HLA-DOB, GLUL, CYSLTR2, RASAL3, SLC26A7, CCL5, DTL, NPFF, IRAG2, FOXP1, SLC7A11, PMAIP1, INSL6, ZNF311, PIDD1, TMEM38A, DIXDC1, VAV1, OR10AD1, TTK, NES, DIAPH3, TLR10, COL13A1, ESRRB, PLEKHA6, S100Z, KLHL15, RPL34, ARFGEF3, SPTBN5, PTPRU, ESYT3, EPHB2, TIGD2, KYNU, PIK3C2G, ANLN, GADD45G, GCNT4, PFN4, CDCA7L, POLG2, FCGR2C, CDKN2A, CNRIP1, KLF4, ADGRF3, SLCO6A1, MLLT11, CEP170B, MAMDC2, BMP2, TOP2A, TTC21A, CYBB, ALDH2, MRC1, H2BC18, SGCB, APOBEC3H, SEMA3G, MT1F, H2BC21, CDC42BPG, ZNF793, SLC36A3, LAMA5, RMI2, FCRLB, C1RL, MCM8, NFKBIZ, COX4I2, DLGAP5, COL5A2, CHST10, CCDC163, TMEM106C, TRIM66, RIMS3, EEF1A1, KIFC1, CMYA5, TNFSF12, RPL35A, PHC1, KIAA0319, LPAR3, RPL12, IL34, SIGLEC15, LEKR1, RNF222, ADAMTS15, NEIL3, FAM111B, ALOX15B, RAB11FIP5, CAMK1G, MTUS2, ARG1, CNGA1, HAL, PTPN23, PLEKHA5, MARCO, PDGFRA, ASPM, MORC4, SLC25A15, BATF2, PDE2A, PLXNA2, LST1, GUCY1A1, ZNF221, IGSF10, TMEM183A, CD209, RDH12, PARVG, LRRC8E, CRACR2B, E2F1, PLK2, VWCE, CTSS, ME1, RPS3A, XRCC2, CAVIN1, OR2AT4, CERS4, PPP1R15A, GUCY1B1, CMBL, CD5L, CDKN1A, HVCN1, RNF144B, PIGR, MAP4K4, CFAP263, TMEM130, AMN1, SULT1B1, FRZB, LGALS2, CCL22, SHE, PACSIN3, TCEA2, ERBB4, PRC1, DCAF4L1, TP53INP2, CCDC150, HDGFL3, OVOL1, TTC39B, TNFSF15, ZBTB26, NUPR1, FBLIM1, GDPD5, PYCARD, GCNT1, MT1G, LPCAT1, CERKL, CD72, AEN, MSH4, SHCBP1L, IER2, CASZ1, CRYBA1, MOBP, CD79B, RIGI, EGF, DNAI3, SOWAHA, APOBR, SIGLEC10, AKR1C3, CA12, MTTP, TUFT1, FEN1, DLC1, OR10A4, RPS18, IGFN1, TSPAN32, MYO1G, SH3D19, H2AC12, CFAP70, HNRNPA0, RPS9, KIF15, CHMP4C, GLT1D1, GINS2, GADD45A, SPTAN1, CCL7, RUNDC3B, LIPG, MADD, MERTK, CASP5, ENTPD5, IGFLR1, ADA, SEMA6B, SRD5A3, HERC5, TPD52L1, OSBPL8, CD69, H1-3, KHDRBS3, VIM, CRIM1, RLBP1, RALGPS1, CCDC74A, DCT, GGT7, ZNF596, FUT2, FOSL1, ITGA4, SYNE2, ZHX2, WDR74, KCNA2, CENPK, WEE1, GRM2, PADI2, ELOVL7, ZNF442, PRR11, HHIPL2, PARP9, CDCA7, SIPA1L2, SCMH1, GIMAP4, ELK3, ZMIZ1, WHRN, ISG15, PHACTR4, RUNX3, PROS1, NIPSNAP3B, CCNB2, HES4, MND1, NUF2, GRIP2, STAT4, H3C2, CSRNP1, LTF, LRRC45, CCNA2, CLEC6A, ACER2, GRHL1, FBXL22, COL7A1, MAGEA8, UGT3A1, ASIC1, EPHX4, IL31RA, H3C4, LARGE1, ASTN2, KEL, MTMR11, PLAAT4, RBP4, DUSP7, GNGT2, GARIN4, IFIH1, CLDN23, HIVEP2, ENDOU, IDO1, ICOSLG, MVB12B, UST, DYNLT2B, SCG5, FCGR3A, SYN2, METTL24, NUSAP1, OMG, AXL, ZNF90, CENPU, TNNT3, BOLA1, CCDC73, PCMTD1, MAP3K19, TMEM232, ZNF367, PCSK5, TRAIP, FAM216B, COL23A1, CR1, NDRG2, GFRA1, EFNA1, ARHGEF37, TMEM26, HTR1F, TANC1, TRIM9, IZUMO1, SLC4A7, MPL, CENPF, TNS2, ABCA9, BRCA1, H2AC8, GALNT8, CRB1, INTU, POLH, KIF18A, SIGLEC12, NFE2L3, GIMAP2, SPC24, CRYL1, ALB, RBM11, PKD2L1, PALMD, INKA1, SRGAP3, SEMA6A, CLEC5A, CRIP1, GRAMD2B, RASGRF2, MEGF6, FSD2, CDCA8, RAD18, ZFYVE28, TNFRSF10C, MT2A, SPATA18, NUDT7, MYBL2, MTARC1, MMP7, FNDC1, DSP, CALHM6, DNAJC12, ZNF774, PLEK2, RECQL4, MAP3K10, PRAG1, ATP2A1, MOGAT1, FBXO39, HABP4, ZNF154, MAGED2, POM121C, CXCL10, ITGBL1, MCM10, GCA, P4HA2, IFI6, FDXR, MPEG1, DNAH6, TIMP1, TOM1L1, H1-2, RNASE4, TNFRSF10A, PATL2, H2BC5, GKAP1, AMMECR1, SHC4, FOXD4L1, CEACAM3, PLSCR1, DSC2, NCF2, PIK3R3, ATP13A2, PPP1R9A, ADAMTSL4, NRG4, C1R, BMX, ZNF334, TXLNB, KIF2C, MANEAL, MTCP1, FAHD2B, RPL5, SYT12, TRHDE, LBX2, ZNRF3, GLUD2, GALNT5, EEF1B2, SLC6A13, KCNS1, CLEC4D, MNDA, FBXO44, LRATD2, PGD, CFP, RUBCN, SLC24A4, FCER2, MPND, PYGM, NCAPG2, DHCR7, SLC45A3, ARMCX4, SYNGR1, ESR2, ELL3, IRF7, DLEC1, MYRIP, CIMIP2A, HSD17B3, OR6V1, CLIC6, VSTM4, IFIT3, OR1K1, DBNDD1, ANGPTL2, SUSD4, CEBPD, TSPAN10, PLIN4, SIK1, PLAAT3, TGFA, LMNB1, TUBB4A, FRMPD2, LLGL2, SGCD, GCH1, CKAP4, IL36B, PIM2, CYBRD1, PLEKHG7, RAB40B, CMPK2, GADD45B, SPP1, THBD, PRSS22, SLITRK4, PKD1L1, FAM3B, SLC60A1, CXCL2, SAMD9L, CIP2A, OR6N1, LIPH, PRSS21, MRC2, BMP7, MIPOL1, MSMO1, ZNF507, ADGRE3, EMP2, H2BC11, DNAJB4, H1-6, RPS24, TOR1B, CDKL1, ATP8B4, IVNS1ABP, INSIG1, ARHGEF6, MMP21, HSD11B1, SLC9A2, IFI44, PLEKHA4, ULBP2, LDHD, ETS2, KRTCAP3, CNKSR3, NMT2, MMACHC, TIAM2, EPHA2, LYNX1, MYH10, KCNIP1, CDC45, AMOTL2, ATP8B2, FSIP2, HTRA3, ZNF337, TSPYL2, TDRKH, HGFAC, CD80, IFI35, SNTA1, RIC3, SLIT3, DPYSL3, MED12L, PPME1, CADM1, SERINC2, GJB2, FAM81A, MIS18A, HSPA2, BOC, ENDOD1, FZD6, ABCA10, MMP8, SMPDL3A, MANSC1, PARPBP, MFAP4, DNAH12, NOX4, TGFBR3, LRP2BP, GPR155, KLB, LGI2, IL1R1, PTGDS, ABHD16B, SPTA1, TMEM80, DCDC1, WFS1, RAB3IL1, CXCL8, ALOX5, ZCCHC14, KANK3, POLQ, GLIPR2, LRRC18, OCIAD2, FAM186B, GSTO2, RNF125, MT1H, PCLAF, CEP112, DYNLT4, CD79A, ZNF782, FHL1, TMEM255B, BTG4, TNFRSF10B, TPST1, MCM4, OASL, NMRK2, RSAD2, COL28A1, PNPLA3, TPX2, FCN1, PILRA, MS4A7, TCF7L2, ADH6, TMEM150C, GNAL, NRGN, RBM14, ACOX2, FLRT2, CDNF, COL9A1, AQP5, METAP1D, NFASC, NINL, COL22A1, PGM1, PEX11A, C1QTNF7, ZNF135, OAS3, AGRN, BASP1, TSPAN2, ZWINT, AMDHD1, PLXDC1, GAS6, SEPTIN4, MYOT, ASTL, SLC12A8, RAB39B, MAOA, NPRL3, ANXA9, GGTA1, TDRD3, ADGRA3, ZNF433, ATP10B, IFNB1, EPPK1, JAM2, CLEC2D, SERPINI1, HTR7, SLC17A8, IL1RAP, CTSV, IL7R, NREP, RFPL2, RCBTB2, STMN1, PPM1D, NUTM2D, EIF3E, STRC, ORC6, FBXO6, CCR7, MAP2K3, CPLANE2, COL4A4, MYO7B, UNC45B, ARHGAP42, ITGAE, APOBEC3D, CKB, HJURP, SH3PXD2A, SEMA4D, CD70, OR52B6, HYKK, GRIN2C, TAS2R39, PLEKHM1, CDH26, SEC61A2, DPEP2, SLAMF8, VMO1, SACK1G, JAKMIP2, SULF2, SEMA4F, ASF1B, DDB2, KIF20A, RPL10A, SLC1A7, HERC6, RAPGEF5, ACTA2, MCM2, MAP2K6, NID1, CARNS1, TEAD2, EIF2AK2, PTAFR, RANBP17, EXO1, KITLG, GIMAP1, COL6A3, H1-1, ADCY9, OXTR, BUB1B, CDKN1C, TSPAN15, DNAJA4, QRICH2, CAPN11, YES1, DEUP1, ST6GAL2, SPTBN2, DMD, RPS29, KCNK12, FBP1, FAM43A, KCNMB2, MLLT3, RASL11B, MT1E, RIPOR3, PDCD1LG2, TAP1, FMO5, GGH, IFITM10, ACACB, LIF, HSD17B11, GAMT, PBK, H3C13, SQLE, GIMAP6, FFAR2, ZNF439, TMIGD1, GNAO1, MT1X, CRISPLD2, HSPB3, SRPX2, LIMD2, FZD4, TRIM61, ABCB9, PLOD2, KDR, ABHD14B, B4GALT5, KNL1, EGR1, NPR1, CXCL5, ZAR1L, F5, YPEL3, IL7, TRIM14, CNNM2, ADGRD1, PIP5K1B, AKAP3, C1S, IER5, B3GNT5, TK1
Column: 41598_2017_5566_MOESM3_ESM.xlsx-HSApos_6_dpi-ID
Caption: was also augmented whereas HDAC11 expression was significantly decreased (see Supplementary Tables S1 and **S2**)  Table S2

Genes (1764): XDH, SHOX2, KIF23, TRMT13, FYCO1, ATP6V1E2, MCM7, MID2, CYFIP2, SAE1, OAS3, DEUP1, CLSTN3, LRRC28, PDK4, MX1, ACSM3, EGR2, LMNB2, APOBR, H1-1, NTN4, CKS1B, TCF19, OTUD1, OASL, STX1B, MCL1, ZNF546, PHLDA1, SLC12A8, SCN10A, CNKSR2, P2RY12, MPL, LAMB3, METTL24, SHCBP1L, DDX39A, TEKT3, ETS2, CHAC2, PLEKHG1, RPA3, SDF2L1, MMP21, NUTM2D, C1RL, IL21R, CCP110, CDC25B, PLXNA2, EPGN, NPRL3, TLR10, GDA, SEC61A2, GCAT, EIF2AK3, ZNF726, ZNF311, KIAA1210, ARHGEF38, TNC, GRM2, SPOCD1, FBLIM1, GRTP1, DNAJC9, GNAL, ZHX2, AMH, POC1A, TMEM106C, TRAIP, GPATCH11, FREM1, IQGAP3, PRKD2, OSBPL10, RBM11, NCAPD2, SPINT2, IL6, MBOAT2, DSE, DOCK9, UNC45B, SPACA3, CIP2A, LRRC25, FBN2, HTR1F, GPRASP3, LIMCH1, WDR88, PBK, H3C3, DNAH12, CD93, CHML, FAM111A, TAF3, KLF7, NEIL3, FANCD2, SPTLC3, SYNM, CDC42BPG, OXTR, CDT1, AMELX, HDAC9, CLPB, ZNF433, DDO, NOX4, ZNF280B, HACD4, PYGM, SRSF12, CAVIN4, RCCD1, CCSER1, MBOAT7, INHBA, PPP1R15A, ADD2, GEN1, STIL, HCAR3, FSIP2, SULF2, ZNF695, RRM1, NFKBIZ, CEP152, SGCB, IQCN, PIMREG, TNNI1, GLB1L2, RASAL3, ZNF157, PARP9, STON2, XRCC3, H4C4, PMFBP1, RFLNB, EBNA1BP2, CXCL10, BRCA1, SLC25A22, SERPING1, H4C6, SYNE2, NFE2L3, SRPX2, TTC21A, AURKB, H3C1, HBEGF, WDR76, IFI6, ARHGEF37, MCM8, BATF2, RNF222, ZNF502, NUCB2, ARFGEF3, FANCB, AKAP12, PDE2A, TRAF3IP3, BRIP1, ITPR3, H2AC8, RUSC2, MYOZ1, TOMM20L, SLC25A19, CEP72, KIF20B, TELO2, RECQL4, RNF144A, ZNF576, IDO1, OR10A4, ADAMTSL4, SLC3A1, SMC4, TIMP4, ZNF697, TMEM45A, SLC6A13, KLHL26, OR2AT4, GPC3, MND1, FUT2, UPP1, MYO1G, TOR1B, ELL3, EDA2R, PCLAF, H3C7, IL36RN, PLSCR1, ZNF519, SLC25A25, FCRLA, ERI2, AASS, MAP3K19, WDHD1, CKAP2, ABCA10, CCNB1, LAT2, TNFRSF10B, SMG5, NDC80, H2BC9, ZBTB26, MCM4, ZNF334, MMACHC, PTPRG, F2, XKR3, AGRN, SLC6A20, GBP1, EID3, TROAP, RGS13, TAS2R43, NEURL1B, APOBEC2, SLC22A4, ANKRD35, GDF15, H3C8, MX2, FDXR, PHACTR4, SCN7A, TRIAP1, STING1, SLC37A3, ZNF165, VWF, CSPG4, ZNF496, CKB, IPCEF1, SLC25A48, GPR84, CDC45, RIMS3, AEN, RGS12, TACC3, IFIT3, CWH43, KCNA3, SHROOM4, IFIT2, ANP32E, AIM2, PIF1, FGFBP3, CYB5R2, DLEC1, LMNB1, SRRM2, HMGB1, ECT2, COQ3, CDH26, TULP2, CAMK1, FHAD1, H2AC7, PLK2, MSI2, CRB1, HSH2D, LRATD2, ISG20, RALGPS1, RNF122, QTGAL, MAP2K3, ZCCHC14, PTPN23, PKDREJ, GINS1, SIGLEC10, CASKIN2, MANF, ADORA3, STXBP4, CEP112, IRAG2, ZNF878, PRKCB, OAS2, NAALAD2, UBE2C, IL1A, BBS7, RPSA2, PARPBP, MGLL, HUNK, DERL3, PTPRN2, GEM, KIF22, ERAP2, COLQ, TMIGD1, ATAD5, LGALS3BP, TCF7L2, FOSL1, LSG1, AMOTL2, WDR54, NUDT13, RAG1, BCL2L12, ABCA5, PPARD, CD70, TGFB3, C1QTNF7, TUBA4A, IDH3A, BCL7A, RDH12, SKA2, ENTPD5, SUSD4, MDC1, RANBP17, GSG1, PRDM15, NHERF4, SLC17A8, KCNA10, SLC20A1, ISYNA1, TK1, RDM1, FGF7, CCN4, PRSS22, FKBP4, LEKR1, TMT1B, SACK1G, SPRED1, SLC16A14, AACS, RUMY1, KLHL15, HNRNPH3, ANGPT4, PFN4, WNT16, GALNT8, SLC26A7, SIK3, PKD2L2, RFC4, SYPL2, LMNA, GAMT, AK8, CARD11, IL1B, IL20RB, IL23A, BOC, KIF4A, GPA33, ALDH7A1, SPTA1, SPTBN5, DTNBP1, RAD51AP1, FEN1, DEF6, TRIM55, LIMA1, EXOSC7, FZD3, BRCA2, GIMAP6, SLC35F4, GRIN2C, FLNC, APOBEC3B, KCNA2, ANKRD13B, ERBB2, GSTO2, COX4I2, SLC24A2, CCDC74A, MRPL42, DSP, CEP83, IGFN1, DROSHA, SLC35F2, OLR1, KLC2, MYBL2, HASPIN, BEGAIN, THOP1, MYBL1, IL34, ARHGAP42, FUBP1, GINS2, FRMD3, ATAD2, PHC1, ZNRF3, HCAR2, NREP, CCDC28B, MYO7B, CD1A, RIOK1, DONSON, GAS6, ACYP1, HESX1, SPHK1, SERINC2, RTTN, MYO1A, PACSIN3, SCG2, POP5, RAB3IL1, GBP5, CCR9, MPZL3, IFI27, HSPH1, CCDC134, ZNF507, KANK3, SPARCL1, KIAA1958, COL7A1, CGNL1, KIAA0319, MAP9, NOP58, SLC27A4, SOWAHA, HES1, SHE, PXMP2, PHACTR1, IFI27L1, ZRANB3, CNNM2, NR1D1, DYNC1I1, ITGA7, FSD2, IL15RA, RIC3, IFITM3, KYAT1, FARSB, DNAJC5B, SGO1, DGKA, OMG, ITGA4, PFKM, CIT, PGGHG, SOX6, SASS6, TRPV5, SASH1, RAB39B, LIPH, CLIP3, CDKN2C, WHRN, SDSL, MXD3, SERTAD2, KLHL29, ENO2, RUVBL2, TMEM217, MRPL52, DNAJB5, VEPH1, CCDC150, SELL, RFTN1, RHOH, HNRNPM, RASGRF2, MCF2L2, CENPK, FANCA, CUX2, PRR11, SLC25A47, COL11A2, PLCE1, GRIP2, B4GALT5, TPX2, TNFSF9, DEPDC1B, APOBEC3F, COLEC12, DLG5, AKR7L, S100A16, IGSF10, IRF7, AKAP3, NDRG1, MTFR2, MDK, BLM, PIM3, COL4A2, CLEC2D, CYP4A22, USP18, PCDH12, SEMA4F, GRHL1, KCNMB2, TNFSF15, LOXL4, CPAP, TNNT3, LLGL2, CFB, UBE2S, YES1, INSL6, ZFYVE9, CDC42EP3, APOBEC3D, MSH4, SLC36A3, INHBE, ENC1, TAS2R46, C1QB, GPATCH4, MELK, FANK1, OCIAD2, HELZ2, MFAP3L, ADAM32, H3C2, PLK4, SNCAIP, NT5DC2, FAM81A, MYBBP1A, RIGI, G0S2, COL4A6, SYTL2, ZNF215, ATP8B2, DPYSL3, DLGAP5, TSPYL4, SLC51A, SH3D19, MAMDC2, CCL22, ARHGAP11A, GAS2L3, MAGEA8, PROCR, CENPA, ZNF782, ARHGEF10L, BOP1, LIPN, KIF17, MYO5B, NOL9, RPAP1, DTX3L, ACTA2, IRF4, TGFA, HMGN2, ZNF620, KLB, RBM14, TGM3, TKTL1, EXO1, SGPP2, LRP6, HEATR4, ZNF763, TPM2, TNFRSF9, PRR5L, KLHDC4, C2CD3, ADAMTSL3, IFITM2, OVOL1, TNFSF13B, PKMYT1, DYNLT4, DCAF13, CTSV, AHI1, TSPAN13, TFAP2E, LYSMD1, FBXO24, HIRIP3, FBXO15, TAFA4, ZNF221, PPFIBP1, H2AC21, DDB2, FAM3B, GP6, PRIM1, ADRB2, FCRL2, SLCO6A1, SYTL4, CSRNP1, PLEKHA6, NOP2, PRSS36, SLC41A3, LY6E, CERKL, CPLANE2, ZNF778, PTCH2, MYORG, GSS, ESRRB, HSF5, H2AC16, GNG2, F5, NET1, CLSPN, SLC27A5, NEMP2, CKS2, CLIC6, CENPE, OXCT1, VPS37B, LYNX1, JAM2, ANLN, ZFPM1, GPRC5A, NXF3, RNASEH2A, MAMDC4, WDR17, ST6GAL2, BAG3, CCDC163, KNTC1, UGT3A1, IL36B, INPP1, SPATA18, TNFSF14, IER5, SAPCD2, ELOVL2, E2F2, TYMS, MFAP5, ROBO2, ZNF337, WFIKKN2, NOCT, ZSCAN31, NCAPH2, MEI1, GIPC2, MTMR11, ZNF341, EPHX4, CAMK1G, PRKG1, CASP5, NUF2, ABHD16B, GNAT3, AMMECR1, SRGAP3, CGAS, PATL2, HOMER1, CEP170B, E2F1, HSD17B6, DDX11, ITGB7, GJC1, VSTM4, BORA, USP31, FBXO5, SIGLEC12, GJA5, CRISPLD1, SCIN, SPDL1, IKBIP, ANKRD23, MLXIPL, FERMT2, PHF19, CR1, CD200R1, IER3, PDE1B, EME1, NCR3LG1, SLC36A2, LIG1, MVB12B, PLEKHG2, ZBBX, CDC6, CCNF, H1-5, CCDC138, GADD45A, FKBP14, PLA2G6, SPRY4, TUBD1, CPS1, KEL, CDCA2, HES4, ELK3, DOCK10, CENPV, TMEM255B, CCHCR1, FN3K, TRMT9B, UTS2B, TAMALIN, PDP1, CDC25C, IL16, HRH1, BMP2, TRIP13, KRTAP5-9, SEMA6B, MDM2, ABTB2, NCAPG2, INSYN2B, SORCS1, GFRA1, CTTNBP2, CALB1, THNSL2, ZNF275, BCCIP, TTC24, UNC13A, H2AC4, IER2, ASAP2, STAT1, TMEM97, CCDC86, MYO7A, PRELID2, MAST4, KIAA1671, RINL, CENPU, BMP7, CMBL, MPO, ECD, LYPD1, HPRT1, OR1K1, GEMIN6, VWA7, SCUBE1, ADH6, DYNC2I2, IFT80, CCL8, GCH1, METAP1D, TBX6, PRUNE2, ADGRD1, AMIGO2, FZD6, GPC1, EAF1, ASCC3, EDN1, FAM111B, ASPM, SP110, POLA1, CHCHD4, ZNF439, ANKRD33B, SCN8A, ESCO2, SAMD9L, CEP128, GMNN, AQP6, ESYT3, SULT1C3, DNAH6, LIN9, GADD45G, H2AC12, HNRNPA2B1, SHISA9, ISG15, AURKA, HNRNPLL, DDX10, TREM1, CXCL11, GADD45B, CXCL8, URB1, SGCD, HDGFL3, ENDOG, BEND5, ZNF135, HMGB2, LRR1, TCAF2, HEATR1, NPHP1, SLC60A2, FAM43A, HERC5, ALOX5AP, MAP1B, DOC2A, KNL1, ZFP37, KIAA0586, ZDHHC19, NOD2, KIF2C, CIMIP2A, ZNF90, COCH, SERPINE1, OR10AD1, CD226, ALB, BST2, PPM1E, IRAK2, CUBN, POLE2, EXT1, ULBP2, KIFC1, EPHA2, H4C13, APBB1, FHDC1, MORN3, MAFF, H2AJ, ZNF793, PPL, CCT7, CNGA1, SWT1, LMOD2, CHAF1A, H1-6, HRNR, GPN3, EFNA1, FPR2, KDM4D, FBXO46, TESPA1, ABCA3, STXBP5L, COL6A3, PEX11A, HSD11B1, DGKG, COL23A1, HLA-DQB1, SLC35G6, CASZ1, SIGLEC5, TTPAL, MAGEF1, ERVFRD-1, LRWD1, POMC, TEAD1, STARD4, RPL39L, CMYA5, HERC6, SLC35G1, OR6K6, LOXHD1, COMMD4, ARHGAP26, H2AC11, SLFN12L, UST, TIGD2, PDK2, SEMA6A, ADAM30, GBE1, NOSTRIN, H2AC17, PARD3B, COL9A1, SKA3, SHC4, MYH10, GDF9, JUP, FAM216B, CELSR2, CASS4, NAP1L5, GMPPB, MTTP, ATP8B1, PLEKHG3, ZDHHC11, PTPRE, CD163L1, HAVCR1, FANCM, PIDD1, LRP8, RGS22, H2AX, SLC6A7, LVRN, ARG1, SEMA5B, TRIM22, ICOSLG, LRP2BP, MYBPC3, RPGRIP1L, MOB3B, SLC9A2, TAS2R39, SART1, PTGFRN, SSTR2, ESPL1, ENDOU, INCENP, FOXD4L1, IPO4, LBX2, GREB1, LYPD5, OR52K2, MUC12, BOLA1, HSPA5, FBXO6, PAWR, B3GNT5, KIF24, PIK3R3, HIP1R, ZAR1L, ATP10B, H2AZ2, OR6N1, GAPT, BTG4, GRAMD2B, CTU2, TAGAP, FBXL22, GDPD5, H2AC25, INPP5F, CFL2, GGT7, ATL1, SLC6A4, AARSD1, IGHMBP2, TOMM34, GSTA4, POLH, OR6N2, CDK20, SYT12, QSOX2, CRELD2, ASRGL1, NUDT15, UBE2T, ANK3, SRCIN1, CENPO, TMEM131L, CNKSR3, CHERP, H2AC14, H2BC21, TSPYL2, EGR3, CCL3, RUVBL1, SCMH1, ITGB3BP, LIF, TMEM38A, DIAPH3, CENPN, TUBA1C, SLC6A8, FAM186B, PALMD, TNFRSF10C, OR52B6, PLK1, MGAM, AQP5, HMGB3, DHX58, LRRC18, EHBP1, ZNF367, MEF2C, CHRNA2, SEMA3D, PSMC3IP, CCDC152, TSPAN9, GLDN, VANGL1, ZNF343, RUMY4, TOM1L1, STX4, MMP12, SLFN13, F3, E2F7, PRRT3, TSPAN5, REEP2, IFIH1, CACNA1A, OTUD7B, CHST10, H2BC14, PDGFRL, NEK5, VWA5B2, WLS, MTBP, SEMA4B, PLAAT4, MNS1, NUSAP1, NPFF, ANGPTL2, GKAP1, NMRK2, ZBP1, KIF15, BICRA, NFKBIA, LPCAT1, METTL4, THNSL1, LAYN, ENDOD1, GINS4, MUC20, KLRG1, ASF1B, PTGS1, ROBO3, SGO2, HELLS, ZNF441, ANKRD24, LILRA1, RLBP1, ITPRIP, H2BC18, FCAR, TMEM106A, KIF18A, PGM1, FCHO1, EIF2AK2, PIGR, TP53INP2, GPSM2, AP1S3, CDC25A, XRCC2, RFC5, ACOT6, FANCG, NIPSNAP3B, DGAT2, ANKDD1A, PCED1B, PHLDB1, KIF20A, APOLD1, ZNF843, HIVEP2, CFAP70, PPCDC, CA12, NPM2, MED12L, TIMM10, ESR2, COL4A4, POGLUT3, BAALC, ADTRP, IFI44, GINS3, FOSB, GNAO1, TNFAIP3, RUMY2, DHX37, RRAD, CHN1, FRZB, H2BC3, HDX, GPR156, SRD5A2, TTC39A, SHISA5, FFAR2, RASSF2, BIRC5, MYRIP, CXCR5, SLC39A14, CD69, MADD, KPNA2, RFC3, HHIPL2, CSTF2, FAM13B, TTF2, ZWILCH, ORC6, ABLIM1, EFR3B, PPFIA4, ABCA9, LRRCC1, IFI35, EGF, ADAMTS6, CYSLTR1, ALDH18A1, ALK, BLNK, MAP4K1, LRRC8E, IL12RB2, KIF14, SNAI1, FICD, ALDOC, CDCA8, RORA, SEMA4D, PNPLA1, PELO, MCM10, CD180, OR6K3, GOSR2, CASQ1, IFT56, PLEKHA4, ZDBF2, SNTA1, MIPOL1, MFGE8, DBF4B, GOLGA7B, ZNF682, VRK1, LAMA5, SACK1D, MYOT, EMC9, EPPK1, ADGRE1, HGFAC, NKG7, SH2D4B, TIPIN, RRP15, VWCE, MANEAL, ATAD3A, CLCN4, FIGNL1, PWWP2A, CENPF, TUBA1B, H2AC13, PZP, HIP1, DNAJB11, AIF1, COL13A1, TMPO, GBP4, PSMB9, ALOX5, SLC16A7, TTK, H4C3, APOBEC3H, OAS1, ZNF442, HAUS5, CARNS1, H2BC17, HLA-DOB, P2RY13, NYNRIN, TMEM154, MAML2, TGFBR3, GARIN4, COL15A1, CCNB2, H3C11, WDR62, LYAR, TANC1, LAPTM4B, DDX60, RAD51B, CDH13, AGBL3, H4C9, CCDC102B, CEACAM3, MNDA, MBD6, FCRLB, CRACR2B, RTN1, ULBP1, RAB11FIP5, PKD2L1, ADCY9, MPHOSPH9, ANO2, ACAP1, PLIN4, DTYMK, CDCA5, CDKL1, HOXB6, DNAJB4, TDRKH, TMEM71, SPC24, TMEM150C, RGPD1, CXCL17, ITGA9, IFRD1, WDR90, LAP3, PLXDC1, TRIM9, CENPM, FBXO44, GSDMB, ABCA6, MYPN, NFIB, PPM1D, DDR1, RRP12, ERCC6L, FMO1, RAD54B, ZFYVE28, MTUS2, DHFR, ACOT11, DARS2, ZMIZ1, RUNDC3B, NRGN, TIE1, OSMR, S100A5, CCR7, EIF2B3, GTSF1, LARGE1, RARG, SESN2, DPYS, H2BC15, TMEM26, SIPA1L2, TTC39B, SNRPF, POLQ, CCNA2, ZNF583, MERTK, ARC, SCD5, PANX3, SCUBE3, PSRC1, GULP1, H4C2, APBB1IP, POLR2H, RSAD2, POP1, DTL, PABIR2, IL1RAP, P4HA2, ATAD3B, DNAJC30, HMMR, IFI44L, TSHR, ARHGEF28, P2RX6, CCDC116, SCRIB, PPME1, IL1RN, GCNT4, GGT6, ICAM3, TRIM61, SPC25, SV2C, ACP3, E2F8, PTK2B, KRTCAP3, ACOX2, ARHGEF35, EMILIN1, CXCR2, EAF2, RARA, PLEKHA7, TMEM232, CD300E, HSPA1B, CDKN3, TSPOAP1, ADORA1, ATP13A2, FGL2, CD80, CENATAC, STAC3, CREB5, LRCH2, POM121C, NEURL3, TTLL11, SLC25A15, CD101, GRIP1, MARCHF3, OR6V1, FXYD2, NRG4, AXL, PIWIL2, CEP78, CD79A, GJC3, HAP1, UNC13C, ERBB4, H3C13, CFAP58, PGBD4, S100A2, DOT1L, CABP4, PLAAT3, PLCL1, MYLIP, CIC, NFASC, PPIL1, CACNB3, THBD, CHMP4C, CES4A, DNAI3, SCUBE2, NEDD9, HYKK, H2BC11, TIGD7, QRICH2, NME1, DHRS13, CASR, ZWINT, MEFV, LILRB1, CSF1, HNRNPH1, SMC1A, SERPINI1, DUSP8, FBXO39, PLEKHG7, RUNX3, POLG2, ACSL5, QPRT, CCNB3, PNPLA7, TNFSF10, OTOF, ABCG2, MAPDA, PPA1, ESR1, TRIM14, MDGA1, STK26, MATCAP1, STRIP2, SORL1, ZNF425, TRIM10, HSD17B3, MAGI3, CD79B, WEE1, NES, ADA, DHODH, ARHGAP33, PML, NDC1, CCDC61, ATP10A, SPINK8, PLCXD2, COL5A2, EGFL6, ASB15, PRDM7, ACSS3, HCFC1, PELP1, ADGRF3, STRC, SERPINI2, MACC1, YAP1, KLF4, TIMELESS, PLEKHM1, CFP, SLC44A4, TPPP3, CDNF, MPEG1, DNA2, CMPK2, CCDC167, SLC41A1, PRAG1, KRT18, PPM1K, GIPC3, DNMT3A, ASTL, YPEL4, KCNK12, CALHM6, ATP2A1, RFC2, SCAMP5, FABP9, TUFT1, SLC22A16, CEP55, ZFP57, PTPRU, TAP2, DBNDD1, NOMO3, CCL5, H3C10, ZNF596, APOBEC3A, RAVER2, SLC10A1, RUBCN, DNMT1, DUSP5, SMC2, ACER2, CARMIL1, SLC60A1, TNFSF8, TIPE3, BUB1B, NEK2, FOXM1, TNK2, HLA-DRB5, CD5L, CXCL2, OR6K2, TONSL, RIPOR3, ASTN2, ACVRL1, RHOB, WDR74, NOTCH4, RGS5, DSCC1, DCTN3, TMEM216, SPNS1, INO80C, SLC7A13, SMTNL1, GTSE1, TRIM54, C1R, H2BC5, IL7, MTCP1, SV2A, S100Z, DCT, PRKCE, IL7R, F11, ADAT2, NUP210L, C5AR2, FAIM2, SYN2, COL5A3, CCDC34, TRIM66, TEX14, FRMPD2, CLEC5A, ADAM12, TOP2A, CENPW, GGH, TIAM2, COL22A1, TGM1, CKAP2L, ARHGAP6, HABP4, MAP4K4, OR2AE1, HSPA2, DNAJA4, CRYBA1, MYH15, MS4A6E, INSYN2A, DNAJB13, ZNF93, FAHD2B, SAMD13, CHTF18, MLLT11, RHCG, DENND1C, RAP1GAP2, SORBS1, EMB, SKA1, HSPB3, SPATA12, DNASE1L3, HIC1, TRIM59, SFPQ, ZNF774, RTP4, LIPG, C1S, POLR3D, ARMCX4, TMEM107, ZSCAN20, EPSTI1, MAP3K10, KIF11, IFITM10, MORC4, MASTL, ENTPD7, RAB17, SLC30A3, NUDT8, CENPI, PRC1, DCAF4L1, BARD1, PRKDC, TLR7, EPHB2, ORC1, RAB36, EZH2, ZNF480, CTNNAL1, MUSK, COL28A1, MANSC1, LTF, FHIT, IFIT5, DYNLT2B, XAF1, NLRC5, TAP1, SLX4, PCDHGC3, CFAP263, FANCI, NCAPD3, IFNB1, HSPA4L, SLC35G5, PARP14, UTP20, ZNF850, PLA2G4A, TNFRSF10A, NUDT5, XKRX, DAW1, CDKN1A, FBP2, CCL7, ZSCAN5A, AQP3, CCDC121, CENPP, CDCA3, ITGA5, ARHGAP11B, PFAS, H4C1, H3C4, RPF2, POLA2, FBXO16, PMAIP1, CCDC18, CEP290, PSD2, ASPHD1, STAP1, GCNT3, KIF21A, EGR1, HOOK1, HJURP, PRSS12, S1PR4, STMN1, SCLT1, KCNS1, IGF2BP3, GFOD1, NEMP1, BANK1, ZNF462, RNF213, CACNB1, FLT1, DNAH2, HMGCS2
Column: 41598_2017_5566_MOESM7_ESM.xlsx-Upregulated_genes-Unnamed_1
Caption: with the HSApos cell population (Figs 3 and 4A and Supplementary Tables S5 and **S6**)  Table S6

Paper: PMC5507862 (part 2 of 4)
